Source: Rummagene, which extracts columns of genes from supplementary tables. Genes are given as human symbols even where the study used another organism, and not in the table's order.

Genes (9): IL31RA PRRX1 TMEM40 CLDN7 DNAI1 CD163L1 CCDC88B SP140L GPR132
Column: pnas.1802901115.sd02.xlsx-Dataset_S2_-_Decreased_Genes-Unnamed_2

Genes (60): MAP2K6 PHACTR3 EFNA1 LIPG PRR35 LHX9 RASA3 EFEMP1 RAMP1 EBF2 RTN4RL1 ADGRF5 MSMO1 EPS8L2 ISL1 MT2A AGBL2 OLFML2B PTGES BTN3A1 HSPA8 SQLE PCSK9 SMIM1 PPP1R14A IDI1 IFIT1 HOXC10 SLC2A3 CD14 DEPP1 CD99 NRROS APOBEC3G TNFSF12 INKA1 S1PR3 HOXB13 BTN3A2 RGS4 CD1D EGF KDR ELAPOR1 EFNA3 STEAP1B TESC IER5L HNMT RPS17 GPNMB MGST1 ATOH8 SULT1A1 CD6 MGARP RAB3A SLC6A3 CD82 ID2
Column: pnas.1802901115.sd02.xlsx-Dataset_S2_-_Decreased_Genes-Unnamed_8

Genes (1378): ZNF618 LMLN GPR176 ITGAV C1QL3 GPRIN1 EDIL3 AKAP9 PREPL TGM1 DLX6 NEXN ZBTB42 MYOF TK2 DSP B4GALT6 NREP RBM47 SLIT2 ARHGEF10 ST3GAL2 ZNF287 MAPK15 XIAP FZD1 PTPN1 CERS6 C21orf58 UGGT1 ANO5 KLHL14 DDI2 ELFN2 IREB2 CAMKK2 TFCP2L1 MAT2A ASIC1 ST14 CALML4 SDC1 SPIN4 DRC2 LRFN3 ST3GAL5 TMEM121 GK FLRT3 ZBTB41 MYH10 ANKEF1 FCHSD2 PRR14L ANKRD11 UBQLN2 TCTN2 SERTM1 KIAA0513 KNOP1 AMOT EXTL3 PROM2 FAM168B GNA12 CCDC8 BAIAP2L2 ID4 TUBB RAPGEF3 CCNJL PBRM1 CCDC78 TUSC1 CCDC180 ANKRD33B ERC1 ZCCHC14 BCAT1 MAP9 ARHGAP42 GOLGA6L10 SNPH RBFOX2 SSC4D PIAS4 NUDT16 COL7A1 TRAF3 ARFGEF1 TMEM181 GPR27 SATL1 TAPBPL DOCK9 FAABTP EDA2R BAMBI SOAT1 AMOTL1 SESN1 BICRAL ZHX3 REEP3 ADCY9 ERGIC2 CLIP1 CXXC5 JARID2 AMACR DSTYK MAGEE1 GARRE1 AKAP11 FIGNL1 TP53INP1 CELSR1 PSD4 FAT4 ENTPD4 SETD7 MGAT3 CMTM1 ELK4 GPC5 KDM4B AMT LECT2 ATP6V0A1 ZNF730 SLC41A2 CYP4V2 RAB31 CHST15 ENPP4 FAM220A TECPR2 DEXI SKIDA1 S1PR5 GSC THNSL1 BMP6 PPFIA1 PKD2 ABCD3 MAN1A1 CPOX MOB1A IL1RAP ADAM9 ANXA9 NRP2 SLC35E2B KCNJ12 LONRF2 PRKAB2 SESN3 TMEM158 SERF1B PTPN11 POU5F1 BNIP5 SGPL1 GOLGA4 PRRG1 CACNG8 ASB16 ZNF837 ABHD15 KIF13A DSG2 NANOS1 MSC MTFMT NECTIN1 UBE2QL1 ADPRH SAMD15 TTC3 NCOA3 NPEPL1 RRBP1 KIF5A TBC1D24 SACK1B ACADSB MTR NDST1 RXRA TMEM250 SBF1 ZC3HAV1 ZDHHC23 F2RL1 PIP4K2B KLHL31 ARHGAP31 TRIM6 RAB40B ABLIM1 GGACT C19orf12 TNFRSF21 ENKUR FANCF ZNF740 CFAP126 C1orf216 BCL2L1 GREB1L KIF2A SLX4 TMEM50B ADAM22 ZBTB38 SLC16A9 NSUN7 RIMS3 DRAXIN ZNF429 LIPT2 IFT70A DNAJC13 CELSR2 CALD1 C22orf23 LPCAT2 RDX SLC12A6 DNAI3 LRRC58 ZNF785 ZYG11B OSMR LTBP1 GNB4 RCAN3 ZNF132 MFAP3L MRTFB SBSPON ATP2B1 TGFBR2 FLNC OR2B6 B3GALT6 DMRT2 KIF5C HPS6 EFR3B SLC17A5 ASPRV1 PGAP4 UBE2D4 CYB561D1 SNX27 DUSP18 KHNYN SHLD2 SNX25 CHRM3 GOLGA6L4 TRAK2 VASH2 PRMT6 PRPS2 TENM3 RHBDL3 HEG1 NIN ARHGEF12 ZNF37A SLC6A17 EFNB2 MAP3K4 SAPCD1 CCDC39 FREM2 ZNF491 DCHS1 NUTM2D GDPGP1 RASSF8 CLCN3 SMPD3 ITGB3 IQGAP1 RAB11FIP1 NLGN1 PIK3R1 PDIA2 LIME1 TRIM58 ZFP62 TIMP3 CMPK1 NEDD4 DAG1 SPC24 ITGA2 LPGAT1 ZNF318 PHF6 FBXL8 ADCY1 POLR3G NPTXR KATNAL1 PRSS23 TRANK1 RGL1 MEGF8 RNASEL GALNT3 ARHGEF5 SDC3 EPHA7 KCTD20 KLF13 FAM20B AGO1 ALX4 FN1 ROCK2 ADGRA3 LSS CLCN5 B3GALT1 GABRB3 ATP11A RETREG1 ARHGEF10L CLN8 SLC16A7 PODXL SHISA7 CDCP1 INAVA DTWD2 SLC39A10 ITPRIPL2 BMPR2 HLCS EDN1 HSDL1 SACS NCEH1 TMEM164 DNAJC28 STRN ZNF33A PAFAH1B1 LHFPL2 MAPKBP1 COL4A1 MAPK6 LRRC8B ERAP2 SPTAN1 RNF141 SP9 GJA3 KTN1 SPTLC2 RASSF5 C6orf132 LHX4 BMF DSC3 SDR42E1 ABTB2 LZTS1 SALL4 TBL1X DCBLD2 WNT5A DNAJC16 BMAL2 LFNG HTT CD109 ANOS1 STPG3 TMEM185B LAMA5 CCNB3 LRRC8D CHM HIPK2 NIPAL1 MFSD6 ZNF681 PTER ATP7B CRIM1 ZFP90 EPHB1 GCSAM TMEM177 RGMA ZDHHC13 JAZF1 LPAR3 ISM1 RBMS1 SLC25A53 UFL1 SPRY3 GALNT1 HOXB8 SLC45A4 GRK5 GXYLT1 ZBTB44 CRYGD ANKDD1A LMAN1 PPARGC1B AMMECR1 UNC119B EMILIN1 SLC1A2 B3GALT5 PDGFA MYO5A SLC7A8 MOSMO GREM2 RIPK1 ECHDC3 GFOD1 DKK1 SLC35C1 RPS6KA6 LRMDA ARHGAP19 CMTR2 EMB SLC61A1 RTL6 EGFR TRABD2A FBN2 PPM1L ICOSLG BRI3BP ARNT2 GPR17 SSR1 B3GLCT SLC35A5 FAM124A MCF2L EPRS1 CPNE3 ITGA6 COL4A2 PFKFB2 NSD1 ZNF33B MAP6D1 ZBTB47 CERK PEAK1 KIAA0319 GCNT1 CHSY3 COL1A1 ZCCHC12 SLC6A15 PRKDC WNT5B SPOCK1 SPRYD3 PLOD2 C6orf89 XK FAM156A H6PD ELMOD2 ILDR2 DHFR2 NPNT TMEM51 ZNF497 ZNF532 LRATD2 WWP1 PKD1 TAL1 CPS1 GNG13 OTULINL PIP5K1C NTN1 DPY19L1 GNE ZBTB26 SLC9A3 LAMP3 ELOVL2 MAML1 ZNF322 CDKN2B NOG GOLGA8R RAB20 TXLNA SLC25A27 AGPAT5 WWC3 SEMA6D NFIC PGPEP1 MYO9B MVB12B VOPP1 FBXW2 LBH NEU3 FAIM CNOT12 CBX7 KLHL4 SBK1 PET117 F2R VKORC1L1 C1GALT1C1 PPL ZNF106 EDA BRWD3 GTF2I CCND1 PAGR1 PRIMA1 FAM3C DGCR2 ITGAX AK4 COL22A1 HS6ST1 SLC36A1 TNFRSF13C LPCAT1 TRIM45 ZFYVE9 CTDSPL ZNF135 EMILIN2 DPY19L4 NRCAM GPX8 PCMTD2 MTMR1 ITGB1 CGNL1 PGM2L1 KCNA1 SDC2 PANX1 CRISPLD1 RSPO3 MSH5 KCNK1 TRIM5 ATL2 NETO2 OXSM SHISAL1 CPLANE2 ADORA2B ZKSCAN1 RNF145 RNF224 IPO8 KCTD12 LIX1L VLDLR RASA4 KIDINS220 NFIX ATP6V0A2 CTSF ITGA1 ZNF664 IFIH1 CSAD COLGALT2 ASAH2B ARSJ TBC1D16 ATP7A TMTC2 C3orf70 NBN TUB ARAP1 AP1S3 AGPAT3 RAB22A CDC42BPB ORAI2 ZBED1 TPST2 CCL2 GPAM FAM53B MICAL2 FPGT KRT222 NTN5 CNNM4 WBP1L MINPP1 NRARP EID2B ZNF365 FZD8 NLRX1 EHD3 MKRN3 NPTX1 MFHAS1 GRIK5 LMBRD2 FAM217B VN1R1 PITPNM3 DENND11 ALS2CL TMEM121B SLC25A15 ANKRD46 PRKACB SLC16A13 ZBED4 MANEA CLCN4 MYO18A CSRNP3 PLCXD1 COL5A2 PIEZO1 APPL1 VHL KDM1B CD46 LPAR5 RAB27B MAPK4 SLITRK3 TNFAIP8 TBC1D2B JCAD CDON ANTXR2 PJVK ZNF445 CBL PMEPA1 CFAP263 LONRF1 NXPE3 FRMD8 TMEM106B COL13A1 EDEM3 P2RY2 CYRIA ASPNAT RALGPS2 RTL8B ALCAM ZNF605 VASH1 C8orf48 GLI2 MEGF6 GPRASP3 MYLK4 ABCC5 ZNF28 MMP13 FN3K ACTR3C COL4A4 GSDMB NBPF11 ZNF813 VCL CCDC87 CDK3 ZBTB14 SH3BP4 SENP8 ENOX2 UBASH3B METTL16 ADGRL2 TRIM66 ATP6V1A MMP16 ELK3 NOTCH2 RAP2B ONECUT2 KIF26A ATP6V1E2 GPR180 CDC42EP3 ASPH CDH11 ZNF324B DNAJC24 IL17RD NCOA5 MIGA1 AFAP1 SKI C2CD2 HTATSF1 SYT15 PDCD4 IGIP NFE2L1 TMEM168 EGFL8 NEURL1B LRRC8C PXYLP1 CBX5 LONP2 ZNF677 FLI1 CBFB SRXN1 FBXO34 MINDY1 PLD5 ETS1 EPB41 MBP OBSCN BTRC NBEAL2 CEMIP NAA40 NRBP2 ABI2 IQSEC1 ATR NES NFYA TRMT9B MGAT5 PCDH18 KLHL5 NACC2 ANKRD63 WDR6 ADAM19 ADAMTS5 TSPOAP1 UNKL DLG5 TSPAN18 RPS6KA3 KBTBD7 SPATA31H1 PROM1 LAMB3 MIEF2 RAB27A LTB4R TMEM203 PCDH7 ADAR RBL2 PAK3 TMPRSS6 GPD1L KIF21B TMEM87B ROR1 MBTPS2 ABHD2 PCDHGA11 GPR155 ZNF486 MN1 PGR BMPR1A FAM20C ITPKB ZNF658 TCAF1 RABGAP1 GLCE CEMIP2 PPM1F BTBD9 KCTD21 TMX4 SHROOM2 ARFGEF2 ASB13 CHAMP1 ATP11C SMAD3 NYAP2 CLDN1 SLC38A1 GPD2 FZD3 NUCKS1 KLHL12 TTYH3 TRAM1L1 POP1 CHST2 IFNAR2 FAAH2 CACNA1H LANCL1 ZNF354C PGBD5 ZNF606 AQP11 ARHGAP12 QSOX2 EPN2 XPOT FNIP2 WNT9A MYCN AKAP12 MBLAC2 ACSL4 SEPTIN11 ANKRD52 SORCS2 ATP1B1 GPRIN3 TLR5 F8A1 ODAD2 AFAP1L2 FAM110B SLC35B4 FAM168A ZNF783 FYCO1 ZFYVE16 SLC26A1 SLC40A1 PAK2 PTAR1 KIF3A ATXN7L3B ATP2B4 SLC44A1 TXNDC2 SCRN1 ENDOD1 LYRM7 CAPN15 TEKTIP1 MARF1 ADAM10 GRAMD2B TSHZ3 LGR4 KAZN GPR173 PIGM PPP1R14C ENC1 SAMD9 ANKS1A FAM167A ABHD17C ANO6 GABRE POLR3B KCNC3 TMEM117 C1S MOB1B ST6GAL1 PRRG4 GNPTAB FAM78A ITPR2 ANKLE1 ZNF84 IL6R SEL1L TEX15 ZNF174 CNTNAP2 TRAPPC11 TSPAN5 COL4A5 GAS1 PCDHB3 APCDD1 TSPAN14 PSKH1 RAB9B TIGD5 STARD8 MYPOP KIF21A ARMCX4 DISP1 CROT PNMA8A NHLRC1 CLDN12 PHF20 ERMP1 VMAC PCDHGB1 SLC24A1 ALDH1L2 SH3TC1 FAM76A SMC1A MTM1 BTBD7 DUSP26 ZCCHC24 TRIM44 PLEKHA6 SYT12 PCDHGC3 FAM174B PGBD4 OGDH WWTR1 DNAJC5 PLSCR4 FKTN TSLIG3B SAMD5 USP46 EIF4EBP2 PLXNA1 CHST1 MAGEH1 ZNF248 SACK1H SLC6A6 MARCHF1 NR6A1 ATMIN ALKBH8 NLN KCNS3 SMIM14 TFDP1 HMGN5 FAT2 ARL10 MBNL3 ZNF512B DHX32 FITM2 GOLIM4 NEGR1 BBS10 LDB3 HMGXB4 TRIB2 SLC9A2 LMTK2 CDK6 JRKL CRACDL C12orf76 TAOK3 PRSS53 PRDM10 PDE3B SUSD5 SLC18A2 AGGF1 TNFRSF19 ARHGEF17 CYB5R5 RPTOR PCDHB2 AGL KDM8 CHST10 OGFRL1 EIF4G3 TOP2B FBN1 TBC1D14 PAQR8 BMP8A SPCS3 CPA4 MAP2 C14orf132 C5orf63 ZNF713 PRKAA1 SLC7A2 FBXO10 RMI2 NOL4L FBXL19 APBA1 CYP2U1 USF3 MGAT4A ENPP5 MACF1 SCAI NAPEPLD TMEM102 ZDHHC20 IGFN1 AHDC1 B3GALNT1 OPN1SW PRMT2IP MINK1 HCN4 SGMS2 RSKR KIAA1671 PASK NGF CDH2 PCNX3 NR5A2 BRD3 PCDHB15 PANK1 CCDC71 RWDD3 SIRPA FZD4 GNAQ KCNJ8 UBE2K GRAMD4 UNC5B ANTXR1 PRKAR2A DIPK1A GALNT7 SFRP1 RNFT2 GALNT10 KATNBL1 LRRN2 PRKAG2 KCNIP4 OXCT2 KLHL27 EIF2AK2 GRB10 TRAM2 CAMK4 EEIG2 DYNC2H1 IGSF3 RABL2A DIP2B SLF2 ADAMTS15 UCN2 SRPK3 CHAD PNMA2 SORL1 SLC26A2 POU3F3 IDS TGFA EEIG1 PTGFRN TMCC3 AMER1 C5orf24 ENGASE DICER1 EFR3A AVPR1A ACAP2 ACER3 BTBD3 DTD2 CDS1 GTF2A1 NDNF N4BP1 ASPHD2 TRIM25 KDF1 OPA3 GPR63 ZNF704 CD44 RNF144A RHBDD1 RAI1 ADAM21 HGSNAT ZNF737 ZNF148 DNAJC10 RSF1 SOWAHB DDX17 C5orf15 ATP9A DDIT4L ZNF865 NINL IRS1 FMN1 ALG9 CSTF3 TNS3 WDR81 PCDH9 NPIPA7 APLN METAP1D ZHX2 KIT DUSP22 ZNF626 HS3ST3B1 NCS1 FAM156B LRRIQ1 FLRT2 KLHL29 DPYSL2 MYORG SEMA3A PPARD LAMA1 ZNF678 RTL10 SYNM EXD3 IARS2 MTCL2 DCDC2 ADAM23 RAI2 PLEKHA1 GRK3 POMGNT2 TIRAP LAMC1 SH3PXD2A CGN DROSHA C3orf80 TMOD2 DOCK5 RAB36 ZNF396 EFNA5 EHHADH CSNK1G1 MPRIP CRYBG3 NDST2 TMEM229B KCNC1 HRH1 IGF2R ZNF25 PEG10 KLF12 AP5B1 STEAP2 TEX2 PROS1 PLCXD3 VANGL1 KIAA1549L SSH1 HS2ST1 LIMS1 NUTM2A DENND6A CHST3 LMBR1 SLC30A6 ONECUT3 LMNB2 PCDHGB3 CSPG4 ANKFY1 GABRQ ARB2A MAGT1 PGBD2 DNAH3 PGLYRP1 E2F3 CATSPER2 TMEM170B GOLGA8N RNF26 LRRC3 CTSO SLC2A12 ZBTB8B TRIM56 FLG NIBAN1 AHNAK HILPDA FAT1 DUSP19 VPS36 TFPI2 NUDT12 NTN4 GPAT4 RAP1GAP2 NIPAL2 TSKU YJEFN3 PPIP5K2 TMEM240 CANT1 PITPNM2 MBTPS1 INSIG2 WDR82 ZNF627 RIMBP3 EMILIN3 ZNF514 ZNF488 ARHGEF35 HMGA2 FAM199X KIAA1217 ERLIN2 PHEX MOSPD2 PLXNB1 BBX ANKRD50 NIF3L1 NXPH2 BPNT2 SERPINF1 INSR TRPC6 TMEM217 ZBED3 CHMP7 DOLK LAMC2 CCDC125 SLC34A3 TGFBR1 TMED8 KIF3B ENTPD1 ELMO3 NAP1L3 SPTBN2 DNAH9 NACC1 LRRFIP1 AR GPR157 ZDHHC21 VCAN DYNC1H1 EXOC3L1 LIMD1 CBX6 SLC10A5 PPP1R3D ZNF469 APLP2 CHST12 TMEM127 ZMIZ1 ARHGEF6 DENR LAMB1 TNFSF15 SWSAP1 ACER2 POU3F2 WSCD1 ZNF517 UTP20 TTL KBTBD11 SCIN KLHL8 TMEM178B ZNF786 SLC1A1 CKAP4 IL18R1 XRCC2 RPP25 FOXK1 IFT54 SAMD12 PTPRD PPARA PLEC SNX33 PDXK C21orf140 ARHGAP35 CTTN SNN SLC24A4 STX17 WASF3 RAB40C TRIM68 CCDC154 GNAZ ATRN ALG6 CCDC71L CMTM4 SACM1L SLC46A3 ATP10D KIRREL1 ADORA1 PCDH19 IGFBP5 GPC4 PAX5 BLTP3A STX2 TMEM150C CDC42BPG SLC26A4 CELF2 PJA2 ZNF395 GJD3 FAM78B ICMT ALDH5A1 KCNIP2 MKX TMEM74 FAM171A1 SLC16A8 FLRT1 SELENOI SLFN5 CADM1 NELL2 DAB2IP TGFBR3 PPP2R2C PLPP6 MET
Column: pnas.1802901115.sd02.xlsx-Dataset_S2_-_Decreased_Genes-Unnamed_14

Genes (15): IKBKE CRB3 TCIRG1 PLEKHG6 SLC2A14 PRSS3 ESYT3 RHOD ELF3 NRG1 RBP5 PTCHD4 FOLR1 NECTIN4 CDKN1C
Column: pnas.1802901115.sd02.xlsx-Dataset_S2_-_Decreased_Genes-Unnamed_21

Genes (5): TCF15 ZNF600 FBXL16 ZNF320 SERPINB2
Column: pnas.1802901115.sd02.xlsx-Dataset_S2_-_Decreased_Genes-Unnamed_28

Genes (29): TMT1A PACSIN1 SMAD6 CMBL SLC16A2 SLC24A2 CDC50B ARID3A CXXC4 INSIG1 COL5A1 IDH1 SLITRK5 SEC14L6 EPHA5 SLC7A3 ABCD2 INPP5D BHLHE22 ZNF69 MAML3 KLRK1 MSN TNFRSF10D HSPA1B WNT6 PDGFB PNMA8B AGRN
Column: pnas.1802901115.sd02.xlsx-Dataset_S2_-_Decreased_Genes-Unnamed_35

Genes (57): PDE3A DLGAP1 GRHL3 NHLH2 NRK PLA2G4A DSEL ZNF22 HNF1B LRATD1 CTNND2 PABPC4L KLF8 GLO1 CNTN1 ST6GAL2 PWWP3B RAB17 NAP1L2 SLITRK4 S100A16 TMEM47 CA10 PUDP PCDH20 NPM2 EVC2 G0S2 GRIN2A ZNF347 CHST6 CARD11 KCTD8 LTBR MYL9 GPR50 SORCS1 GCNT2 ZFP92 ZNF439 PID1 NEFH C1RL XYLT1 FZD10 ZNF90 PCDH10 ZNF83 NEFM IRAK3 GALNT13 STS PLPP7 DENND1C HSPA1A NOVA1 PAX7
Column: pnas.1802901115.sd02.xlsx-Dataset_S2_-_Decreased_Genes-Unnamed_42

Genes (23): FRRS1L TMEM132B CUX2 CACNA1C SLC24A3 FGF12 BMPER CDH8 ITGA8 LRRN1 KCNK2 FIBIN SEZ6L NCALD FSTL4 FEZF1 GPR101 AQP4 SNCAIP GPR85 VGLL2 MAP1A CBLN1
Column: pnas.1802901115.sd02.xlsx-Dataset_S2_-_Increased_Genes-Unnamed_2

Genes (94): TAC1 GPR19 RAB39B PRR18 FBLL1 RIPPLY2 DNAH17 JAKMIP3 CALCB GLIS3 ASNS TMPRSS13 ADM2 NKAIN2 HFM1 KCNK10 SULT4A1 PLD4 SLC16A6 CELF3 CHGA PCSK1 GLIPR1 POU5F2 FGD5 CPLX2 CHGB PSAT1 CXCR6 ITK TGM4 KCNK3 NBPF15 LRP1B GJB6 PIWIL4 SKOR1 SCG2 INSC RIC3 KCNB1 GPR158 ARHGAP9 PAPPA2 FCGBP FOXE1 CBS BTC SPOCD1 FAM131B SV2B TM6SF2 SMG9 C5 MTHFD2 INHBE ANKRD31 ZNF660 ULBP1 NKPD1 SLC35G2 INHBA CDX2 ADCY2 STC2 FUT1 ADRA1D MTCL3 NUPR1 C14orf39 KLHL10 PCK2 PCDHA12 GPT2 KCNK15 SLC6A9 GDAP1L1 DHRS9 FGF21 KCTD19 AP3B2 MMP24 GRIA4 PHYHIPL AMIGO1 PEX5L BEST1 KCNV2 CD226 IPCEF1 ECM2 GPR88 LOXL3 TMEM200A
Column: pnas.1802901115.sd02.xlsx-Dataset_S2_-_Increased_Genes-Unnamed_8

Genes (1159): H4C2 ALX3 FOXD4 ZNF225 KANSL2 GADD45G VCPKMT PDK4 GCHFR MCEE NAPSA NR4A2 H3C11 HES1 ID3 RBM34 ASGR1 H2AC21 OMG ZFP36 YRDC CCNT2 GHRL ADCY4 ZNF26 NABP1 CLIC3 TAS2R30 BAG1 TMUB1 CAMK2N2 SRGN NNAT RACK1 HAMP CTRB2 MTRF1L FOS HAPSTR1 KRT15 ATP8B3 CWC25 RNF181 ZNF408 RAB25 MAGOHB RPS27 PARD6B PEX12 AOC3 PLEKHO2 RAD51B VHLL TXNL4B GP5 SKOR2 TBR1 NOL12 BCL2L14 CFD DNAJB9 CLCNKB TUBB3 NGDN ITGB7 SEMA4A ZNF800 CABP4 DOK7 CIMAP1D MSX2 MIDEAS CGRRF1 SERPINE3 NEB PIP4P1 RNF25 NOS2 ACTA1 SLC23A1 ZNF570 NUFIP1 DUSP5 SNX32 LY6G6C TEX10 APRT BTG3 FASTKD5 FBXO5 RSRC2 SLC25A25 SPMAP1 TAMALIN PLN ZNF669 RPL34 GPR151 RPS7 HRH3 RBAK CBARP RPL32 RSPH9 PIM1 ZNF550 PDLIM2 SNU13 SIVA1 FSCN3 NMRK2 DUSP15 EIF2B2 H4C1 CD8A METTL21C HAUS2 GNAT2 ROBO4 CA14 ZNF224 ZBTB20 AVIL YJU2B FAM131C CUBN HSCB LEAP2 RBM39 ADM FAM89B DDTL YPEL2 H4C5 PHF13 NFKBIE ZNF703 COX6A1 KCNS1 BBLN CNKSR1 SHISA4 JUN ACTN2 PODNL1 PPM1D RASSF1 FASTKD4 ZNF281 DCLRE1C ZNF230 UBC TOGARAM1 NPPB GZMM DNAJB4 ANGPTL1 DGCR6L ERLN FBXW12 RNF133 DNTTIP1 ZNF367 CENPC VGF VTN ZNF772 H2BC26 FLAD1 RASGRP4 ATF3 SEMA3G C1orf162 CEP95 CFP CD79A CYBA FBXL6 NT5M MUC6 RASGEF1B KCNQ2 ZNF613 ADRA2B THUMPD2 EVPL APOE C1orf52 CD320 RXFP4 UTF1 PCGF1 H2AC12 DUSP10 RPL37A EFCAB5 MFNG ATP4A DCUN1D3 DR1 ZNF267 HBA1 SERTAD3 BLOC1S1 PPP1R15B ISG20 SULT2B1 ZNF410 ZNF79 EMD WDR18 ZNF34 COX7A2 RPS10 HNRNPL H2BC18 ZKSCAN5 PKLR PRPF38B USP39 RPS12 TMEM235 ZNF227 RNF223 HMX3 ZNF350 RPL13 CENPQ ZBTB6 RBM7 S100A14 OSGIN1 ZNF420 KTI12 SNRPC MYLK2 SRSF7 HSPA6 CITED1 DUSP1 TULP2 OVOL1 EVI2B ZNF821 ZSCAN12 TAF1A HEY2 UTP4 ZNF296 RPL10 RRP8 YIF1B LRRC19 ZNF560 RABAC1 PPRC1 PIH1D1 PYGM AKIRIN2 LSMEM1 WDR38 GCNA FOXA3 ARL4D ITPRIP NPPC IMPG2 UBE2V1 ZNF304 LRIT3 KCNJ13 DDIT3 SMLR1 RPLP1 CIRSR EAPP CLK4 PTH1R JMJD6 H2BC15 SPRTN GALR2 H2BC13 PPP1R27 NR4A1 DAXX EPHA8 YBX2 IRF7 EIF4A1 PRR14 PGF ZNF654 SUMO4 EAF1 WEE1 FOXA2 N4BP2L1 FOXD3 TNNC2 H3C14 MED6 CEP76 RAB40AL LHB PLEKHO1 SIGLEC15 EMC9 ZNF551 ZBTB48 ATCAY SIK1 PDE6G PAPOLG EGR2 H4C3 ANKS1B SERPIND1 ZFAND5 CSNK2B ING1 AAR2 OR1J1 ZNF483 ISL2 FREY1 ENO3 GAMT ACTL7B TTLL13 TNF RPL7A EVX2 SH2D3C SERPINE1 DGCR6 PTGS2 LINS1 KLF6 COX8A TRIP6 ZNF584 ARL2 P2RX2 MRPS2 RPS8 RPL24 ACAP1 SRA1 E2F8 CCDC17 H2BC5 SNAI1 H3C7 BUD31 RASD1 HAS1 GADD45B GFUS ZNF223 COX6B1 SLC5A2 ZNF850 H3C13 ACTL7A PSMD8 RBM48 LAGE3 C2 SERPINC1 ZNF416 CDC14A ZNF595 CSKMT LCT P2RY14 TRIM46 HUS1B OSER1 RPS9 NLRP9 USPL1 ZNF829 DLX2 ZNF384 HOMER1 CCNG2 RIOK3 ZNF77 TFB2M ANGPTL3 OGN ZFAND2A ZNF14 TMEM147 PSTPIP1 MRPS24 DNAH2 H2AC8 ERC2 LCNL1 ZNF579 OVOL2 PTGDR2 SLC52A1 CBX4 SSNA1 PIM3 UBALD2 GAPDH PINLYP PCF11 ETHE1 NIFK KATNA1 ZNF460 PTBP2 NTMT1 FBL EID3 ZNF20 MATK DLL1 PEAK3 ZMYM5 ANGPTL7 YOD1 YTHDF2 COL17A1 SLC7A6OS RPL37 ULK4 NDUFB8 IRX3 DRC5 PPIE PRR7 CD52 BBC3 RBM15 ALDOC SPINK4 RSRP1 PPP1R15A HBQ1 MAD2L1BP TTC6 CPT1C ERF PBX4 GPR3 AKAP17A ADAM20 LGALS3 DAPP1 ACRBP FOXA1 HJURP HASPIN MBIP SPACA4 FOXJ1 NOP56 CCDC85B PRKAB1 TNFRSF18 FAU AOC2 RPS15A MSL2 SOCS1 CCNE1 SLC11A1 MCCD1 FES RPS18 GAL3ST4 CREB5 H3C2 CALHM1 BRSK1 APOM ZNF383 SLC6A13 LMOD2 DNLZ ZNF394 POLR1H C19orf25 NME9 WNT4 PCP2 TRPM5 SMNDC1 UBALD1 OAZ1 RP9 ACP4 ZNF597 H1-3 AZU1 RNF148 ZNRD2 UBE2C PNMT GADD45A RND2 RHOC NICOL1 FOXS1 ZNF3 H2AC4 SUPT4H1 H2AP REM2 ZBTB10 SCRT1 TUBB1 CCNL1 CLK1 EPC1 DDX20 PDRG1 H2AC20 ATG101 TSC22D2 GNA15 EVI2A BCL10 CCSER1 DDAH2 EIF4A2 CREBRF ZNF92 DDX39A GPR37L1 MOCS3 TPT1 MT1F NOCT IRX6 PCDH8 CDH16 IRX5 SYNGR3 KLB TPH2 CCDC174 EIF2AK3 GARIN1B F12 GPANK1 SYT16 STAB1 COPE ATP6V1D LY6H MYO1A POLR2I KLF10 ZNF317 EGR4 TAS1R3 MYL6 ARRDC3 RPL35A SELPLG SOCS3 ZSCAN16 FILIP1L BAG3 ARF6 KCTD4 CFAP20 ARPC5L SACK1C HBP1 TMEM128 MAST1 CDKN2AIP CDT1 SPEM2 SHF LTA BEST2 ARG2 CIMIP2A SACK1E RPL36 BACC1 ZNF467 TSPYL2 HSD17B10 DUSP16 MISP WHAMM ZNHIT1 ZNF222 LY6G6D TAFA2 CLDN19 TRA2B TBX2 YY1AP1 KCNK7 EGR1 ACHE KLF4 UQCR11 ZNF695 PSMA6 DMKN MROH2A DCTN3 CLDN5 CBLL1 ZNF235 NPAS4 LCN2 EIF3I MED10 TOPORS SCNM1 H2AC25 GARIN1A MPST MIEN1 ASB15 LPAR6 DIPK2B MIS12 CLK3 DEDD2 CHCHD2 WDR83OS DDX49 ADM5 SPTY2D1 TTC24 PYCARD PRRX2 ZNF263 TIMM9 TRMT61A PTGER1 RPL18A ROMO1 CFAP97D1 VSTM5 HIC1 GAL3ST1 LRRN4CL SELENOK RASL11A ZNF586 SIX4 ANKHD1 CFB POMZP3 GABARAPL1 CDC25A ZNF451 ZNF426 PANK2 GABARAP DYRK1A RC3H1 IER2 SHOX2 AMOTL2 PCDHGC5 EGLN2 MYG1 GPBAR1 KLF16 SLC10A1 BYSL SETD1B SERTAD1 UCMA CYP1A1 TMEM106A ETV3 HCRTR1 GATA2 MTPAP ARL6IP4 ZNF581 CHRNA4 ZNF878 TMEM88 RNF138 MPIG6B ZNF646 RPL10A CCNP ZNF530 MAP1LC3A SELENOW PHF5A NUDT17 SLC3A2 GP6 KDM5B SDE2 STX1A ALKBH1 SPIB ELOB NOA1 SUSD2 CACNB1 EMP3 CACNA2D3 ZIC2 GNRH1 SAMD14 NFATC4 C5AR1 LLPH PAPOLB MYBPC2 NXT1 C16orf90 ARC RPS29 DHX58 CYP26A1 HSPA14 MROH8 HOXB2 C11orf91 IL40 RPSA TRAPPC6A RPL15 ECT2L TIPARP GMFG ZUP1 H4C4 PTPN7 RBM4 MXD1 VPS37B NPIPB11 AEN SSR4 H4C12 TOE1 ZIK1 GPR152 MYH2 ZBTB2 MAFF APOC1 SPMIP3 C3orf38 SNRPA1 RPS14 STKLD1 MEX3C ZNF441 MAP1LC3B2 BAAT JUNB HTR2B DIABLO MED26 TOX4 PHF23 SIRT6 SYT6 QRFP HOXC9 NOP16 TAS2R46 CYP27B1 ADSS1 RPS2 RIPK2 LRRTM2 PSENEN EMID1 IKZF5 DOK1 TOMM40 CSRNP1 TRMT10C ETV2 LILRB3 ATAD5 EGR3 MAB21L2 TXNIP DNTTIP2 SPDYA TRIT1 ZACN NXF1 ACTL10 SLC7A4 NMB CISH RPL29 H3C4 ZBTB21 RPA4 ST6GALNAC1 GPR179 EIF1AD SUPV3L1 PPDPF RPLP0 PNP ZNF343 CIAO2B GORAB ZNF655 CENPL FAM221A CLDN6 H2AC6 OVGP1 ZNF513 LIM2 ILF2 TMPRSS9 SLC7A9 ZNF226 ALKAL2 HSF2 RIT1 CTSW ABHD11 EXOSC5 DMRTA1 OSR2 JSRP1 PLPPR3 ZNF548 TMEM210 RPS19 INSM2 RPL31 DGAT2 CKS2 CCDC59 RPL35 GPR62 ID1 ALDH8A1 PLCH2 FTL RND1 RPL12 SPNS2 NDUFAF5 FKBPL SLC25A28 HSPB6 VASP CDKN1B RPS11 ZNF750 ARID5A EIF3K UFD1 PTCD1 SDHAF2 HPCA YTHDF1 RPL3 MAP1LC3B EPS8L1 KCNG2 RPL26 LRRC70 SPON2 NFKBIB LRRC43 UQCRQ RRAS PGLS NPM3 CD74 YPEL4 CDKN2C RNPS1 IFITM2 ZNF461 ZGRF1 OLIG2 RPL27 ATP5MJ RPL19 PLAU ZCCHC8 VPS37D MIDN HES7 TRIM11 H1-4 CKMT2 CDKN1A ASPN SLC26A5 C12orf57 CAPNS1 STAC2 ABHD14A H2AC16 UNCX BRPF1 LGALS4 ZNF155 HBEGF B3GALT2 MAFG TGFB1I1 BLVRB PRPH2 G6PC1 NDUFB11 GSTM3 SRRM5 ZNF57 RPLP2 NENF RPS5 CDCA8 INTS6 HCFC1R1 TMEM256 RLF GPR83 RPL18 FERMT3 ARHGAP6 RPS13 NPY AFG2B PLIN4 INSM1 SFRP4 IGSF6 PITX3 SNX16 SPRED3 TREH RRH B3GNT4 GPX1 ZNF16 RNASEK HOXA9 DZIP1L EIF6 ZNF543 RFC2 SPATA31G1 ZC3H12A PBOV1 SLC6A12 ZNF211 DUSP8 RSBN1 CCN1 TMEM255B SBSN ANKRD1 FOXD4L3 BRD2 SPSB2 RGS2 RANGRF ZNF184 ACTG2 FAM20A SLC35G6 TMEM52 H4C11 APOL1 ZNFX1 DDX39B ZNF284 CATSPERD BICDL2 C1orf54 FBXO8 YPEL5 EDAR GFRA3 ABHD4 PLK3 DCAF4L1 ZNF776 CDKL4 MOG RPS6 ATF2 RPS21 H1-1 ITGA10 PPP1R10 CHMP4A CHRM4 ZBTB49 PTP4A1 SMOX GPR22 TMEM141 AEBP1 ZNF574 CIMAP1A CAPN12 KDM6B NAA60 C1orf50 DTL SELENBP1 BCKDHA ABCA10 ARID4A SF3B4 KMT2E RGS7 RPL13A RBM42 TGIF1 SLC17A9 OVOL3 WDR74 FEM1C EDN2 H2BC17 DLL4 RPS16 ZNF565 SPESP1 ZNF649 RIPK4 CIMAP1B RSPH4A KLF11 EIF3G LRIF1 ZNF773 HYCC2 TRAPPC14 CDHR5 NFASC ADPRM FOXD4L6 IL17C TMEM167B RPL9 RPS15 CA4 TTYH1 MDK ZNF628 TBX21 RASGRP2 ZP3 SLC16A11 SLU7 TAS2R19 UBA52 ZBTB32 ZNF35 KCNJ14 PNRC1 ITIH2 IFI27L2 COL8A2 CYB5R1 BRIX1 SEZ6 SLC35G5 JUND SPRY4 IRF3 SERF2 FOSB CDNF PTF1A IQSEC3 SNRPB NDUFA11 CSF1R SNIP1 CKB NUP210L BCL3 ETS2 FNBP4 RPL39 COA8 MTFR2 RPL28 DHDH RPL8 RNF183 PIP5K1A LAIR1 IDI2 GPR82 NAA16 GGN DUSP6 PRMT1 TAF1D TOB2 MCL1 GATA3 ZNF671 BEND5 LENEP HSD11B1L ESAM GPR52 PSMC4 NR4A3 GALK1 ZNF615 TYMP IFRD1 UTP23 PLEKHF2 DNALI1 ATP5MGL PAFAH1B3 MYL12B ZNF256 ZNF200 REEP2 FOXD4L1 ZNF433 NANOS3 ZNF805 ZNF134 UBE2S DBNDD2 TLE6 BNIP1 KBTBD8 RGCC RIPOR3 ZNF622 KCNN1 IL1A TMEM150B LRRC37B ANKRD37 GCNT7 ZNF799 NSUN5 ERN2
Column: pnas.1802901115.sd02.xlsx-Dataset_S2_-_Increased_Genes-Unnamed_14

Genes (20): TSHZ2 PLEKHG4B PCDHA11 HELT ABCA8 DPP4 PCDHA10 TAF7L GNGT1 GAD2 CLVS2 PCDHA13 LSAMP MYRIP TAFA5 PHACTR1 MEGF10 TMEM179 CMYA5 PRDM16
Column: pnas.1802901115.sd02.xlsx-Dataset_S2_-_Increased_Genes-Unnamed_21

Genes (6): RAMP2 ANGPT2 RNF175 SFRP2 CALHM5 VSTM2B
Column: pnas.1802901115.sd02.xlsx-Dataset_S2_-_Increased_Genes-Unnamed_28

Genes (14): PLK5 IL12RB2 CHRNB2 GPER1 LYL1 PTPRH CTH ATF4 COXFA4L2 ZNF625 DDX25 CCNB1IP1 PHF21B ACTC1
Column: pnas.1802901115.sd02.xlsx-Dataset_S2_-_Increased_Genes-Unnamed_35

Genes (9): BEX1 PDLIM4 NCKAP5 HCLS1 ADAMTS20 CFAP221 ATP2B3 ADAMTS18 GPM6A
Column: pnas.1802901115.sd02.xlsx-Dataset_S2_-_Increased_Genes-Unnamed_42

Paper: PMC6140490
